Paper: PMC13671974
Gene lists read by software from the paper's tables and supplementary files (Rummagene). Names were converted to human gene symbols, whatever the organism studied; row order is not kept.

Column: Table1.xlsx-Supp_Table1-Unnamed_0
Genes (50): AIM2, ALDH3A1, ANKRD7, ARMC9, C2CD4D, CHST1, CNDP2, CTNNA1, DBNL, DROSHA, EGFR, EPHA5, ESRRA, GABRB2, GABRB3, GPRC5C, GYPC, HOXC6, HYDIN, KCNC2, KIF26B, KRTDAP, LAMA3, LAMB3, MALL, MEOX2, NDUFS8, NMT1, OSR1, PAX1, PERP, PLCH2, PLEKHH3, PNPLA1, PRDM16, PRSS8, RCC2, S100A8, SLC1A5, STK32C, SYCN, TBCD, TDRD1, TIAM2, TXNIP, UPP1, VPS11, ZBTB18, ZDHHC14, ZNF750

Column: Table2.xlsx-myDMRs_OSCC_p001-Unnamed_15
Genes (1153): A2ML1, AACS, ABCA3, ABCB4, ABCC12, ABR, ACAN, ACER1, ACSF3, ACSM1, ACSS3, ACTL8, ACTN2, ACTR3B, ACTRT2, ACVRL1, ADAM18, ADAM28, ADAMTS16, ADAMTS2, ADARB2, ADCY2, ADCY9, ADCYAP1, ADCYAP1R1, ADGB, ADGRA1, ADGRD1, ADGRL2, ADGRL4, ADPRHL1, ADRA2C, ADTRP, AGAP1, AGBL4, AGPAT5, AGXT, AHNAK2, AHRR, AIM2, AIPL1, AJAP1, AK5, ALDH3A1, ALDH3B2, ALDOA, ALOX5, ALPK3, ALX1, ALX4, AMPD2, AMPH, AMZ1, ANK1, ANKFN1, ANKRD7, ANO1, ANO3, AP2S1, APBA2, APBB2, APC2, APCS, APOB, AQP8, ARFGEF3, ARHGAP35, ARHGEF10, ARHGEF10L, ARHGEF16, ARRB1, ARTN, ASCL1, ASIC2, ASPH, ATP10A, ATP2A2, ATP4B, ATP5MC2, ATP6V1H, AZGP1, B3GAT1, BAALC, BAIAP2, BARHL2, BBS5, BEGAIN, BHLHE22, BHMT, BHMT2, BICC1, BMERB1, BMP4, BMP6, BNIP3, BPIFA1, BPIFA2, BRINP1, BRINP2, BRINP3, BRSK2, BSN, BSND, BTBD2, BTG4, BTNL2, C10orf120, C10orf143, C10orf90, C13orf42, C14orf180, C16orf82, C16orf89, C1QB, C1QC, C1QTNF1, C1QTNF8, C2CD4D, C2orf80, C4orf50, C6orf118, C8orf34, C8orf90, CA10, CA5A, CA7, CACNA1A, CACNA1C, CACNA1E, CACNA1G, CACNA1H, CACNA1I, CACNA2D2, CACNB4, CACNG3, CADM1, CALCB, CALN1, CAMKMT, CAMTA1, CARD11, CASP8, CASR, CASZ1, CBFA2T3, CBLN1, CBX7, CCDC141, CCDC172, CCDC200, CCDC88B, CCL8, CCM2L, CCN4, CCN6, CCNA1, CCND1, CCR6, CD164L2, CD1B, CD58, CD7, CD8A, CDC42BPB, CDH10, CDH2, CDH22, CDH23, CDH6, CDK2AP1, CDO1, CELF4, CEND1, CEP170B, CEP85L, CFAP144, CFAP46, CFAP74, CFTR, CHD5, CHD7, CHID1, CHIT1, CHLSN, CHRM1, CHST1, CHST10, CHST4, CHST8, CIBAR2, CILP2, CLCN1, CLDN18, CLEC4M, CLSTN1, CNDP1, CNDP2, CNGA3, CNGB1, CNKSR1, CNN1, CNOT12, CNPY1, CNR1, CNRIP1, CNTN3, CNTN4, CNTNAP2, CNTNAP4, COASY, COL11A2, COL20A1, COL23A1, COL4A1, COL4A2, COL6A3, COL6A5, COL9A1, CORO2B, CPAMD8, CPLX1, CPT1B, CPZ, CRABP1, CREB5, CREG2, CRH, CRISPLD2, CRP, CRTAC1, CSMD1, CSMD2, CTBP2, CTNND2, CTNS, CUX2, CXCL6, CXXC1, CYP1B1, D2HGDH, DACT2, DAGLA, DAW1, DBNL, DBX2, DCD, DCDC2C, DCHS1, DCHS2, DCLK1, DCLK2, DDC, DEFB121, DEFB123, DEFB127, DEFB136, DENND2A, DENND2B, DENND3, DES, DGKQ, DGKZ, DHRS7C, DIP2C, DKK2, DLC1, DLG2, DLGAP2, DLGAP3, DLGAP4, DLK1, DLX1, DLX5, DMRTA2, DMRTC2, DNAAF11, DNAAF5, DNAH10, DNAH11, DNAI2, DNAJB6, DNAJB8, DOK6, DPEP1, DPP6, DPPA2, DPPA3, DRGX, DSCAML1, DTNA, DUSP7, DUT, DYNLT5, DYRK1B, EBF3, ECHDC3, EDDM3A, EFHB, EGFLAM, EGFR, ELAVL4, ELF5, ELMO1, ELN, EN1, ENDOV, EOMES, EP400, EPB41L3, EPHA5, EPHA6, ERICH1, ERN2, ESR1, EVC2, EVI5, EVX2, EXOC3L4, EYA4, F11, FABP1, FABP6, FAM107B, FAM13C, FAM149A, FAM163A, FAM174B, FAM20C, FAM222A, FAM228B, FAM53A, FAM78B, FAT1, FBRSL1, FBXO8, FCRLB, FETUB, FEV, FEZF1, FEZF2, FGD5, FGF1, FGF12, FGF14, FGF18, FGF3, FGF5, FGFBP1, FHAD1, FIBIN, FILIP1, FLT4, FOLR1, FOXB1, FOXD3, FOXF1, FOXG1, FOXL1, FOXN4, FOXP2, FREY1, FRMD1, FRMD4A, FUT2, FUT5, FUT6, FUT9, FXYD3, FXYD4, FZD5, GABBR1, GABRA2, GABRA5, GABRB3, GABRG3, GAL, GAL3ST2, GALM, GALNT17, GALNT9, GAS7, GATA4, GATA5, GATA6, GBP4, GCNT3, GCSAML, GDAP1, GDNF, GDPD5, GFRA1, GFRA2, GGT6, GHITM, GINS2, GJD2, GK2, GLB1L2, GLI2, GLIS1, GLP2R, GMFG, GML, GNG4, GOPC, GP6, GPC1, GPR12, GPRC5C, GPX6, GRAMD1B, GREB1, GRIA4, GRID2, GRIK2, GRIK4, GRIK5, GRIN2A, GRIP2, GRK1, GRK7, GRM1, GRM2, GRM7, GRM8, GRTP1, GRXCR2, GSG1L, GSX2, GTSF1, GUCA2A, H1-7, HAND1, HBM, HCN1, HCN4, HCRTR2, HDAC4, HECW1, HELT, HEPACAM, HEPHL1, HHIPL1, HHIPL2, HHLA2, HK3, HLA-DOA, HLA-DPA1, HLA-DQA2, HNF4A, HNF4G, HNRNPF, HOXA1, HOXA7, HOXB13, HOXC10, HOXC11, HOXC4, HOXC9, HOXD10, HOXD3, HPSE2, HS3ST2, HTR1A, HTR1B, HTR1D, HTR3B, HYDIN, ICAM5, ICE1, IFITM1, IFITM10, IFT38, IGF2, IGSF21, IGSF9B, IKZF1, IL12RB2, IL17A, IL25, IL3, IL31, IL36G, INS-IGF2, INSC, IQCF3, IRX2, IRX4, ISL1, ITGAD, ITGB4, ITIH2, ITLN1, ITPR1, JAKMIP1, JPH3, JPT2, KALRN, KANK4, KBTBD11, KBTBD12, KCNA4, KCNA6, KCNC1, KCNC2, KCNH3, KCNH4, KCNIP4, KCNJ1, KCNJ10, KCNJ8, KCNK10, KCNK18, KCNK3, KCNK9, KCNQ1, KCNQ2, KCNQ3, KEL, KIAA0513, KIAA0930, KIAA2012, KIF19, KIF1A, KIF21A, KIF26A, KIF2B, KIR2DL4, KLHL1, KLHL25, KLHL3, KLK12, KNDC1, KREMEN2, KRT15, KRT24, KRT3, KRTAP13-2, KRTAP2-4, KRTAP21-1, KRTAP24-1, KRTAP5-10, KRTDAP, KSR1, LACRT, LAMA2, LAMA3, LAMB3, LCE3A, LCT, LELP1, LGALS3BP, LHFPL7, LHX5, LHX8, LHX9, LIMCH1, LIPH, LMF1, LMTK1, LMX1A, LNX1, LOXHD1, LPIN3, LRFN2, LRFN5, LRIT1, LRRC27, LRRC28, LRRC3B, LRRC4C, LRRC55, LY6D, LY6H, MAD1L1, MAFA, MAG, MAGI1, MAJIN, MAL2, MALL, MAN2B1, MAPK15, MCF2L, MCIDAS, MDFI, MDGA1, ME3, MEF2D, MEGF11, MFAP4, MGAT5B, MGMT, MICALL2, MIMS2, MLPH, MME, MMP26, MNMIP1, MOCS1, MOG, MOGAT2, MORC1, MORN1, MORN3, MPPED2, MRC2, MROH5, MS4A18, MSANTD1, MSRA, MSX1, MTHFD1L, MTNR1A, MTNR1B, MTUS2, MUC2, MUC21, MUC5B, MUC6, MYH13, MYLK4, MYO7A, MYO7B, MYOM2, MYRF, MYT1L, NAALADL2, NALCN, NALF1, NANOS2, NBEA, NBR1, NCOR2, NECTIN4, NEDD4L, NEFM, NEUROD6, NEUROG2, NEUROG3, NFAM1, NFASC, NFIC, NHLH2, NHSL1, NIM1K, NKAIN1, NKAIN3, NKAIN4, NKAPL, NKX2-6, NKX3-2, NKX6-1, NKX6-2, NLRP6, NLRP8, NME5, NMU, NOG, NOTCH4, NOVA1, NOX4, NPAS3, NPAS4, NPTX2, NPY2R, NR2E1, NR2F2, NR3C2, NR4A2, NR5A2, NRN1, NRSN1, NRXN1, NRXN2, NSG1, NSUN2, NTM, NTRK3, NTSR2, NUMA1, ODAPH, OLIG3, ONECUT1, OOSP2, OPCML, OPN4, OR10D3, OR2I1, OR52B4, OR8B8, OR9Q2, OSBPL3, OSR1, OTOG, OTOP2, OTP, OTX1, P2RY6, PACRG, PADI3, PAPPA2, PAQR3, PARD3, PARD6B, PARP10, PAX1, PAX2, PAX4, PAX6, PAX9, PCDH17, PCDHB1, PCSK6, PDCD1, PDCL2, PDE10A, PDE1B, PDE2A, PDE4B, PDE4D, PDE6B, PDGFRB, PDX1, PDZD2, PEG3, PENK, PER2, PEX5L, PGAM5, PGK2, PGLYRP2, PHOX2B, PHYHIPL, PIGG, PIP, PIPOX, PIWIL1, PKNOX2, PKP3, PLA2G2E, PLB1, PLEKHG4B, PLEKHG6, PLEKHO2, PLPP2, PLPPR4, PLPPR5, PMM2, PNLIP, PNLIPRP1, PNPLA1, PNPLA7, PNPLA8, POM121L2, PON1, POPDC1, POSTN, POTEA, POU2AF2, POU3F2, POU4F3, POU6F2, PPFIA3, PPM1L, PPP1R14A, PPP2R2B, PRDM1, PRDM13, PRDM14, PRDM16, PRDM6, PRDM8, PRG2, PRKAG2, PRKAR1B, PRKCZ, PRKG1, PRKN, PRND, PROP1, PRR20G, PRRX1, PRSS16, PRSS27, PRSS35, PRSS57, PRSS8, PRTG, PRXL2A, PSD, PSD2, PSKH2, PSMB11, PSMD7, PTPRE, PTPRH, PTPRN2, PVALEF, PXDN, QPRT, QTGAL, RAB3IL1, RAB40C, RAMP1, RAP1GAP, RAP1GAP2, RARRES2, RASA3, RASGRF1, RASGRP2, RASSF2, RBFOX1, RBFOX3, RBM19, RBM47, RBP1, RCVRN, REC114, REC8, REG1A, RERG, RFPL3, RFX4, RGS22, RGS6, RGS7, RHOD, RHPN1, RIC3, RIMBP2, RIOK3, RIPOR2, RNF212, RNF220, RNF222, RNF39, RNFT2, ROBO3, RPH3AL, RPS6KA2, RPTOR, RSPO4, RTN4RL1, RTN4RL2, S100A2, S100A8, S1PR1, SALL1, SAMD11, SAMD4A, SCAND3, SCARB1, SCD5, SCG5, SCGB1D4, SCN5A, SDCCAG8, SDK1, SDR42E2, SECTM1, SEMA4A, SEMA4G, SERP1, SERPINA10, SERPINA4, SERPINB5, SEZ6L2, SFSWAP, SGK2, SH3BP5, SH3TC1, SHANK2, SHC2, SHISA3, SHISA9, SHISAL1, SHOX2, SIGLEC10, SIGLEC11, SIM2, SIX1, SIX3, SIX6, SKAP2, SKOR2, SLC10A4, SLC12A4, SLC12A5, SLC13A2, SLC17A1, SLC17A7, SLC19A3, SLC1A3, SLC1A4, SLC1A5, SLC22A12, SLC22A16, SLC22A8, SLC24A3, SLC24A4, SLC24A5, SLC26A5, SLC2A3, SLC2A7, SLC32A1, SLC33A1, SLC38A8, SLC39A4, SLC44A4, SLC45A4, SLC46A1, SLC4A10, SLC5A12, SLC6A1, SLC6A12, SLC6A19, SLC6A3, SLC6A4, SLC6A5, SLC8A3, SLC9A2, SLC9A3, SLCO2B1, SLCO5A1, SLFN11, SLFN12, SLFN12L, SLITRK1, SMOC2, SNAI2, SNAP47, SNAP91, SNRPN, SNTG1, SNTG2, SNX15, SNX9, SORBS1, SORCS2, SORL1, SOX11, SOX8, SP6, SPACA3, SPACA7, SPATA13, SPATA16, SPATA19, SPATA21, SPEM2, SPHKAP, SPINT3, SPNS2, SPNS3, SPOCK1, SPOCK2, SPRED2, SPRED3, SSR3, SSUH2, ST18, ST6GALNAC1, ST6GALNAC3, ST6GALNAC5, ST8SIA6, STAR, STAU2, STIM2, STK32C, STRA6, SULT2B1, SUN1, SUN3, SUSD4, SYN3, SYNDIG1, SYNE3, SYNJ2, SYNPR, SYT6, TAAR9, TACC2, TAF4, TAFA1, TAFA5, TBC1D16, TBCD, TBX15, TBX18, TBX20, TBX5, TCERG1L, TCF7, TCHH, TCN1, TDRP, TECTA, TEDC1, TEKT1, TEKT3, TEKTL1, TENM3, TEX29, TEX44, TFAP2A, TFAP2B, TFAP2D, TGM4, TGM5, TH, THEM5, THSD7A, TIAM2, TIMD4, TIMP2, TJP1, TLL2, TLR5, TM4SF19, TM6SF1, TMEM108, TMEM132B, TMEM132C, TMEM132D, TMEM151A, TMEM174, TMEM18, TMEM181, TMEM196, TMEM216, TMEM239, TMEM240, TMEM40, TMEM74, TMPRSS4, TNFAIP8, TNFRSF13B, TNFRSF1A, TNFRSF1B, TNFRSF9, TNK2, TNR, TNS1, TNXB, TP53AIP1, TP73, TPH2, TPM4, TPO, TPSAB1, TRANK1, TREM1, TREM2, TREML1, TRHDE, TRIM15, TRIM29, TRIM40, TRIM5, TRIM71, TRPC7, TRPM5, TSBP1, TSC22D4, TSLP, TSNARE1, TSPAN10, TSPAN4, TSPAN9, TTC28, TTC7B, TTLL6, TUB, TWIST1, TWIST2, TXNRD1, UBL4B, UBTF, ULBP3, UNC5C, UNC5D, UNC79, UNC93B1, UNKL, UPP1, URAD, UROC1, USH1C, USP10, USP29, USP42, USP7, UTF1, UTP20, VAC14, VAX1, VENTX, VEZF1, VIPR2, VMP1, VPREB1, VPS13C, VPS18, VRTN, VSX1, VWC2, VWCE, WBP1L, WDR37, WDR86, WFS1, WNK4, WNT2, WSCD1, WT1, XCR1, XKR6, XXYLT1, YBX2, ZC3H12D, ZC3H3, ZDHHC24, ZFHX4, ZFP2, ZFP28, ZFP42, ZFPM1, ZG16B, ZHX2, ZIC1, ZIC2, ZIC4, ZMIZ1, ZNF154, ZNF177, ZNF251, ZNF3, ZNF311, ZNF385D, ZNF423, ZNF469, ZNF471, ZNF577, ZNF583, ZNF648, ZNF696, ZNF710, ZNF90, ZNF92, ZSCAN1, ZSCAN18, ZSCAN5A

Column: Table2.xlsx-myDMRs_OSCC_p001-Unnamed_16
Genes (1158): A2ML1, AACS, ABCA3, ABCB4, ABCC12, ABR, ACAN, ACER1, ACSF3, ACSM1, ACSS3, ACTL8, ACTN2, ACTR3B, ACTRT2, ACVRL1, ADAM18, ADAM28, ADAMTS16, ADAMTS2, ADARB2, ADCY2, ADCY9, ADCYAP1, ADCYAP1R1, ADGB, ADGRA1, ADGRD1, ADGRL2, ADGRL4, ADPRHL1, ADRA2C, ADTRP, AGAP1, AGBL4, AGPAT5, AGXT, AHNAK2, AHRR, AIM2, AIPL1, AJAP1, AK5, ALDH3A1, ALDH3B2, ALDOA, ALOX5, ALPK3, ALX1, ALX4, AMPD2, AMPH, AMZ1, ANK1, ANKFN1, ANKRD7, ANO1, ANO3, AP2S1, APBA2, APBB2, APC2, APCS, APOB, AQP8, ARFGEF3, ARHGAP35, ARHGEF10, ARHGEF10L, ARHGEF16, ARRB1, ARTN, ASCL1, ASIC2, ASPH, ATP10A, ATP2A2, ATP4B, ATP5MC2, ATP6V1H, AZGP1, B3GAT1, BAALC, BAIAP2, BARHL2, BBS5, BEGAIN, BHLHE22, BHMT, BHMT2, BICC1, BMERB1, BMP4, BMP6, BNIP3, BPIFA1, BPIFA2, BRINP1, BRINP2, BRINP3, BRSK2, BSN, BSND, BTBD2, BTG4, BTNL2, C10orf120, C10orf143, C10orf90, C13orf42, C14orf180, C16orf82, C16orf89, C1QB, C1QC, C1QTNF1, C1QTNF8, C2CD4D, C2orf80, C4orf50, C6orf118, C8orf34, CA10, CA5A, CA7, CACNA1A, CACNA1C, CACNA1E, CACNA1G, CACNA1H, CACNA1I, CACNA2D2, CACNB4, CACNG3, CADM1, CALCB, CALN1, CAMKMT, CAMTA1, CARD11, CASP8, CASR, CASZ1, CBFA2T3, CBLN1, CBX7, CCDC141, CCDC172, CCDC200, CCDC88B, CCL8, CCM2L, CCN4, CCN6, CCNA1, CCND1, CCR6, CD164L2, CD1B, CD58, CD7, CD8A, CDC42BPB, CDH10, CDH2, CDH22, CDH23, CDH6, CDK2AP1, CDO1, CELF4, CEND1, CEP170B, CEP85L, CFAP144, CFAP46, CFAP74, CFTR, CHD5, CHD7, CHID1, CHIT1, CHLSN, CHRM1, CHST1, CHST10, CHST4, CHST8, CIBAR2, CILP2, CLCN1, CLDN18, CLEC4M, CLSTN1, CNDP1, CNDP2, CNGA3, CNGB1, CNKSR1, CNN1, CNOT12, CNPY1, CNR1, CNRIP1, CNTN3, CNTN4, CNTNAP2, CNTNAP4, COASY, COL11A2, COL20A1, COL23A1, COL4A1, COL4A2, COL6A3, COL6A5, COL9A1, CORO2B, CPAMD8, CPLX1, CPT1B, CPZ, CRABP1, CREB5, CREG2, CRH, CRISPLD2, CRP, CRTAC1, CSMD1, CSMD2, CTBP2, CTNND2, CTNS, CUX2, CXCL6, CXXC1, CYP1B1, D2HGDH, DACT2, DAGLA, DAW1, DBNL, DBX2, DCD, DCDC2C, DCHS1, DCHS2, DCLK1, DCLK2, DDC, DEFB121, DEFB123, DEFB127, DEFB136, DENND2A, DENND2B, DENND3, DES, DGKQ, DGKZ, DHRS7C, DIP2C, DKK2, DLC1, DLG2, DLGAP2, DLGAP3, DLGAP4, DLK1, DLX1, DLX5, DMRTA2, DMRTC2, DNAAF11, DNAAF5, DNAH10, DNAH11, DNAI2, DNAJB6, DNAJB8, DOK6, DPEP1, DPP6, DPPA2, DPPA3, DRGX, DSCAML1, DTNA, DUSP7, DUT, DYNLT5, DYRK1B, EBF3, ECHDC3, EDDM3A, EFHB, EGFLAM, EGFR, ELAVL4, ELF5, ELMO1, ELN, EN1, ENDOV, EOMES, EP400, EPB41L3, EPHA5, EPHA6, ERICH1, ERN2, ESR1, EVC2, EVI5, EVX2, EXOC3L2, EXOC3L4, EYA4, F11, FABP1, FABP6, FAM107B, FAM13C, FAM149A, FAM163A, FAM174B, FAM20C, FAM222A, FAM228B, FAM53A, FAM78B, FAT1, FBRSL1, FBXO8, FCRLB, FETUB, FEV, FEZF1, FEZF2, FGD5, FGF1, FGF12, FGF14, FGF18, FGF3, FGF5, FGFBP1, FHAD1, FIBIN, FILIP1, FLT4, FOLR1, FOXB1, FOXD3, FOXF1, FOXG1, FOXL1, FOXN4, FOXP2, FREY1, FRMD1, FRMD4A, FUT2, FUT5, FUT6, FUT9, FXYD3, FXYD4, FZD5, GABBR1, GABRA2, GABRA5, GABRB3, GABRG3, GAL, GAL3ST2, GALM, GALNT17, GALNT9, GAS7, GATA4, GATA5, GATA6, GBP4, GCNT3, GCSAML, GDAP1, GDNF, GDPD5, GFRA1, GFRA2, GGT6, GHITM, GINS2, GJD2, GK2, GLB1L2, GLI2, GLIS1, GLP2R, GMFG, GML, GNG4, GOPC, GP6, GPC1, GPR12, GPRC5C, GPX6, GRAMD1B, GREB1, GRIA4, GRID2, GRIK2, GRIK4, GRIK5, GRIN2A, GRIP2, GRK1, GRK7, GRM1, GRM2, GRM7, GRM8, GRTP1, GRXCR2, GSG1L, GSX2, GTSF1, GUCA2A, H1-7, HAND1, HBM, HCN1, HCN4, HCRTR2, HDAC4, HECW1, HELT, HEPACAM, HEPHL1, HHIPL1, HHIPL2, HHLA2, HK3, HLA-DOA, HLA-DPA1, HLA-DQA2, HNF4A, HNF4G, HNRNPF, HOXA1, HOXA7, HOXB13, HOXC10, HOXC11, HOXC4, HOXC9, HOXD10, HOXD3, HPSE2, HS3ST2, HTR1A, HTR1B, HTR1D, HTR3B, HYDIN, ICAM5, ICE1, IFITM1, IFITM10, IFT38, IGF2, IGSF21, IGSF9B, IKZF1, IL12RB2, IL17A, IL25, IL3, IL31, IL36G, INS-IGF2, INSC, IQCF3, IRX2, IRX4, ISL1, ITGAD, ITGB4, ITIH2, ITLN1, ITPR1, JAKMIP1, JPH3, KALRN, KANK4, KBTBD11, KBTBD12, KCNA4, KCNA6, KCNC1, KCNC2, KCNH3, KCNH4, KCNIP4, KCNJ1, KCNJ10, KCNJ8, KCNK10, KCNK18, KCNK3, KCNK9, KCNQ1, KCNQ2, KCNQ3, KEL, KIAA0513, KIAA0930, KIAA2012, KIF19, KIF1A, KIF21A, KIF26A, KIF2B, KIR2DL4, KLHL1, KLHL25, KLHL3, KLK12, KNDC1, KREMEN2, KRT15, KRT24, KRT3, KRTAP13-2, KRTAP2-4, KRTAP21-1, KRTAP24-1, KRTAP5-10, KRTDAP, KSR1, LACRT, LAMA2, LAMA3, LAMB3, LCE3A, LCT, LELP1, LGALS3BP, LHFPL7, LHX5, LHX8, LHX9, LIMCH1, LIPH, LMF1, LMTK1, LMX1A, LNX1, LOXHD1, LPIN3, LRFN2, LRFN5, LRIT1, LRRC27, LRRC28, LRRC3B, LRRC4C, LRRC55, LY6D, LY6H, MAD1L1, MAFA, MAG, MAGI1, MAJIN, MAL2, MALL, MAN2B1, MAPK15, MCF2L, MCIDAS, MDFI, MDGA1, ME3, MEF2D, MEGF11, MFAP4, MGAT5B, MGMT, MICALL2, MIMS2, MLPH, MME, MMP26, MNMIP1, MOCS1, MOG, MOGAT2, MORC1, MORN1, MORN3, MPPED2, MRC2, MROH5, MS4A18, MSANTD1, MSRA, MSX1, MTHFD1L, MTNR1A, MTNR1B, MTUS2, MUC2, MUC21, MUC5B, MUC6, MYH13, MYLK4, MYO7A, MYO7B, MYOM2, MYRF, MYT1L, NAALADL2, NALCN, NALF1, NANOS2, NBEA, NBR1, NCOR2, NECTIN4, NEDD4L, NEFM, NEUROD6, NEUROG2, NEUROG3, NFAM1, NFASC, NFIC, NHLH2, NHSL1, NIM1K, NKAIN1, NKAIN3, NKAIN4, NKAPL, NKX2-6, NKX3-2, NKX6-1, NKX6-2, NLRP6, NLRP8, NME5, NMU, NOG, NOTCH4, NOVA1, NOX4, NPAS3, NPAS4, NPTX2, NPY2R, NR2E1, NR2F2, NR3C2, NR4A2, NR5A2, NRN1, NRSN1, NRXN1, NRXN2, NSG1, NSUN2, NTM, NTRK3, NTSR2, NUMA1, ODAPH, OLIG3, ONECUT1, OOSP2, OPCML, OPN4, OR10D3, OR2I1, OR52B4, OR8B8, OR8S1, OR9Q2, OSBPL3, OSR1, OTOG, OTOP2, OTP, OTX1, P2RY6, PACRG, PADI3, PAK6, PAPPA2, PAQR3, PARD3, PARD6B, PARP10, PAX1, PAX2, PAX4, PAX6, PAX9, PCDH17, PCDHB1, PCSK6, PDCD1, PDCL2, PDE10A, PDE1B, PDE2A, PDE4B, PDE4D, PDE6B, PDGFRB, PDX1, PDZD2, PEG3, PENK, PER2, PEX5L, PGAM5, PGK2, PGLYRP2, PHOX2B, PHYHIPL, PIGG, PIP, PIPOX, PIWIL1, PKNOX2, PKP3, PLA2G2E, PLB1, PLEKHG4B, PLEKHG6, PLEKHG7, PLEKHO2, PLPP2, PLPPR4, PLPPR5, PMM2, PNLIP, PNLIPRP1, PNPLA1, PNPLA7, PNPLA8, POM121L2, PON1, POPDC1, POSTN, POTEA, POU2AF2, POU3F2, POU4F3, POU6F2, PPFIA3, PPM1L, PPP1R14A, PPP2R2B, PRDM1, PRDM13, PRDM14, PRDM16, PRDM6, PRDM8, PRG2, PRKAG2, PRKAR1B, PRKCZ, PRKG1, PRKN, PRND, PROP1, PRRX1, PRSS16, PRSS27, PRSS35, PRSS57, PRSS8, PRTG, PRXL2A, PSD, PSD2, PSKH2, PSMB11, PSMD7, PTPRE, PTPRH, PTPRN2, PVALEF, PXDN, QPRT, QTGAL, RAB3IL1, RAB40C, RAMP1, RAP1GAP, RAP1GAP2, RARRES2, RASA3, RASGRF1, RASGRP2, RASSF2, RBFOX1, RBFOX3, RBM19, RBM47, RBP1, RCVRN, REC114, REC8, REG1A, RERG, RFLNA, RFPL3, RFX4, RGS22, RGS6, RGS7, RHOD, RHPN1, RIC3, RIMBP2, RIOK3, RIPOR2, RNF212, RNF220, RNF222, RNF39, RNFT2, ROBO3, ROPN1L, RPH3AL, RPS6KA2, RPTOR, RRM2, RSPO4, RTN4RL1, RTN4RL2, S100A2, S100A8, S1PR1, SALL1, SAMD11, SAMD4A, SCAND3, SCARB1, SCD5, SCG5, SCGB1D4, SCN5A, SDCCAG8, SDK1, SDR42E2, SECTM1, SEMA4A, SEMA4G, SERP1, SERPINA10, SERPINA4, SERPINB5, SEZ6L2, SFSWAP, SGK2, SH3BP5, SH3TC1, SHANK2, SHC2, SHISA3, SHISA9, SHISAL1, SHOX2, SIGLEC10, SIGLEC11, SIM2, SIX1, SIX3, SIX6, SKAP2, SKOR2, SLC10A4, SLC12A4, SLC12A5, SLC13A2, SLC17A1, SLC17A7, SLC19A3, SLC1A3, SLC1A4, SLC1A5, SLC22A12, SLC22A16, SLC22A8, SLC24A3, SLC24A4, SLC24A5, SLC26A5, SLC2A3, SLC2A7, SLC32A1, SLC33A1, SLC38A8, SLC39A4, SLC44A4, SLC45A4, SLC46A1, SLC4A10, SLC5A12, SLC6A1, SLC6A12, SLC6A19, SLC6A3, SLC6A4, SLC6A5, SLC8A3, SLC9A2, SLC9A3, SLCO2B1, SLCO5A1, SLFN11, SLFN12, SLFN12L, SLITRK1, SMOC2, SNAI2, SNAP47, SNAP91, SNRPN, SNTG1, SNTG2, SNX15, SNX9, SORBS1, SORCS2, SORL1, SOX11, SOX8, SP6, SPACA3, SPACA7, SPATA13, SPATA16, SPATA19, SPATA21, SPATS1, SPEM2, SPHKAP, SPINT3, SPNS2, SPNS3, SPOCK1, SPOCK2, SPRED2, SPRED3, SSR3, SSUH2, ST18, ST6GALNAC1, ST6GALNAC3, ST6GALNAC5, ST8SIA6, STAR, STAU2, STIM2, STK32C, STRA6, SULT2B1, SUN1, SUN3, SUSD4, SYN3, SYNDIG1, SYNE3, SYNJ2, SYNPR, SYT6, TAAR9, TACC2, TAF4, TAFA1, TAFA5, TBC1D16, TBCD, TBX15, TBX18, TBX20, TBX5, TCERG1L, TCF7, TCHH, TCN1, TDRP, TECTA, TEDC1, TEKT1, TEKT3, TEKTL1, TENM3, TEX29, TEX44, TFAP2A, TFAP2B, TFAP2D, TGM4, TGM5, TH, THEM5, THSD7A, TIAM2, TIMD4, TIMP2, TJP1, TLL2, TLR5, TM4SF19, TM6SF1, TMEM108, TMEM132B, TMEM132C, TMEM132D, TMEM151A, TMEM174, TMEM18, TMEM181, TMEM196, TMEM216, TMEM239, TMEM240, TMEM40, TMEM74, TMPRSS4, TNFAIP8, TNFRSF13B, TNFRSF1A, TNFRSF1B, TNFRSF9, TNK2, TNR, TNS1, TNXB, TP53AIP1, TP73, TPH2, TPM4, TPO, TPSAB1, TRANK1, TREM1, TREM2, TREML1, TRHDE, TRIM15, TRIM29, TRIM40, TRIM5, TRIM71, TRPC7, TRPM5, TSBP1, TSC22D4, TSLP, TSNARE1, TSPAN10, TSPAN4, TSPAN9, TTC28, TTC7B, TTLL6, TUB, TWIST1, TWIST2, TXNRD1, UBL4B, UBTF, ULBP3, UNC5C, UNC5D, UNC79, UNC93B1, UNKL, UPP1, URAD, UROC1, USH1C, USP10, USP29, USP42, USP7, UTF1, UTP20, VAC14, VAX1, VENTX, VEZF1, VIPR2, VMP1, VPREB1, VPS13C, VPS18, VRTN, VSX1, VWC2, VWCE, WBP1L, WDR37, WDR86, WFS1, WNK4, WNT2, WSCD1, WT1, XCR1, XKR6, XXYLT1, YBX2, ZC3H12D, ZC3H3, ZDHHC24, ZFHX4, ZFP2, ZFP28, ZFP42, ZFPM1, ZG16B, ZHX2, ZIC1, ZIC2, ZIC4, ZMIZ1, ZNF154, ZNF177, ZNF251, ZNF3, ZNF311, ZNF385D, ZNF423, ZNF469, ZNF471, ZNF577, ZNF583, ZNF648, ZNF696, ZNF710, ZNF90, ZNF92, ZSCAN1, ZSCAN18, ZSCAN5A

Column: Table3.xlsx-exp-Unnamed_1
Genes (771): ABCA6, ABCB4, ABCB9, ABCC3, ABHD12, ABHD17C, ACAT2, ACBD5, ACOT7, ADAM12, ADAMTS6, ADH1A, ADHFE1, ADM, ADM5, ADSS1, AGAP4, AHNAK2, AIM2, AK4, AKAP5, ALDH3A1, ALG1, ALG2, ALK, ALOX5, AMT, ANKMY1, ANKRD46, ANKRD7, ANO4, ANO8, ANXA1, ANXA2, AP3D1, APCDD1, APOO, ARF1, ARHGAP45, ARL4A, ARL6, ARPP19, ASB7, ASF1B, ASS1, ASXL1, ATAD5, ATP1B3, ATP6V0E1, ATP6V1G1, ATRN, AVPR1B, BAG4, BANP, BAZ2A, BAZ2B, BBIP1, BBS2, BCKDHB, BCOR, BICD2, BNIPL, BOLA2, BRI3BP, BTBD7, C10orf67, C16orf86, C17orf107, C19orf33, C19orf73, C1QTNF6, C1orf52, C2CD4D, C2orf78, C4orf36, C5orf63, C8orf89, CA12, CACNG5, CALB2, CALML3, CAPZB, CARHSP1, CAST, CAT, CCDC18, CCDC63, CCDC68, CCL3L3, CCR2, CCT3, CCT8, CD177, CD3E, CD44, CDA, CDC20, CDCA4, CDK20, CDK5R1, CDKN1B, CDSN, CEP83, CFAP119, CFAP20, CFAP206, CFB, CHCHD2, CHRM2, CHST1, CHTF18, CIDEC, CILK1, CIMAP3, CKMT1A, CLC, CLDN10, CLDN6, CLK1, CLPS, CLPX, CMIP, CNDP2, CNFN, CNOT2, CNOT4, CNP, COL17A1, COL19A1, COL4A3, COL6A6, COL9A3, CORO7, CPM, CRCT1, CRH, CRK, CSDC2, CSNK1A1, CSNK1G1, CSTA, CTBP2, CTF1, CTH, CTNNA1, CTPS2, CWF19L1, CXCL11, CYP24A1, CYP27A1, CYP39A1, DAB2, DACH2, DBF4, DBNL, DCN, DCX, DDOST, DDX19A, DDX27, DDX3Y, DENND4A, DEPDC7, DGKD, DHX9, DICER1, DIRAS2, DIS3, DLGAP5, DMAC1, DMBT1, DNAAF9, DNAH3, DNAJA1, DNAJB6, DNAJC11, DNASE1L3, DOCK7, DRD2, DSP, DTX1, DTX2, DUOX1, DUOXA1, DYSF, EBAG9, ECM1, EFHD2, EFL1, EGFR, EIF1AY, ELOC, EMC10, ENDOV, EPCAM, EPHA5, EPHX4, ERCC6, ERP27, EVPL, EXOC2, EXOSC1, EZR, FABP5, FAM110A, FAM117B, FAM131C, FAM220A, FAM240A, FAM91A1, FAXC, FBRS, FBXL6, FBXO17, FBXO25, FBXW4, FDX1, FGF16, FGF20, FGFR3, FIRRM, FLI1, FMC1, FOXE1, FOXP1, FPR1, FRAT1, FREY1, FRS2, FRS3, FSD1, GABARAPL1, GABRB2, GABRB3, GALK1, GALM, GALNT5, GDAP1L1, GIGYF1, GIMAP8, GIN1, GJB6, GLI3, GLTPD2, GNA14, GNAT2, GNAZ, GPAT2, GPAT3, GPD1L, GPR135, GPR137B, GPRC5C, GRIK3, GSC, GSPT1, GTPBP2, GTPBP8, GUF1, GZMB, H2AJ, H2BC12, H3-4, HAUS8, HAX1, HBA2, HIC1, HIRA, HLA-DQB2, HMGB1, HMGN2, HOXC13, HOXC6, HP1BP3, HPX, HS3ST4, HS3ST5, HSF1, HSP90B1, HYDIN, ICOSLG, IER3, IFI27, IFI27L2, IFIT1, IGLON5, IGSF3, IL11RA, IL12RB1, IL1A, IL26, IL5RA, ING1, INPP5J, INSIG1, INSL6, IRF1, IRX6, ITGB1, ITK, ITPA, IVNS1ABP, KALRN, KAT14, KATNBL1, KAZN, KBTBD7, KCNC2, KCNK6, KHDC4, KIAA1143, KIAA1328, KIF15, KIF27, KIFC2, KLHL3, KLHL5, KLHL7, KLHL8, KLK11, KLK6, KPNA2, KPNA7, KRT14, KRT16, KRT17, KRT6A, KRT6B, KRT6C, KRTAP1-3, KRTAP10-12, KRTAP3-2, KRTDAP, KSR2, LAD1, LAMA3, LAMB3, LARP7, LDB3, LETM1, LHX3, LIMS1, LMF1, LMNA, LMTK3, LOXL1, LRMDA, LRRC10B, LRRC17, LRRCC1, LRRN4CL, LSR, LUZP1, LXN, LYAR, LYZ, LYZL6, MAGEA8, MALL, MAML2, MANF, MAP1A, MAP2, MAP3K21, MAP3K3, MAP7, MAU2, MC2R, MCAT, MCTP1, MED16, MEIS3, MELK, MEOX1, MEOX2, MGAM, MILR1, MLXIPL, MMP1, MMP12, MMP28, MMP3, MMP7, MORN2, MPDZ, MPRIP, MPZL2, MRPS18A, MSANTD2, MSI1, MTHFR, MTRF1, MUC12, MUC13, MX2, MYO10, N4BP2L2, NAA20, NAALAD2, NAB1, NAPRT, NAT1, NAT10, NCALD, NCAM1, NCLN, NCOA1, NDRG2, NDUFAF1, NECAB1, NEURL1B, NFATC2IP, NIBAN2, NICOL1, NLRC4, NNAT, NOC2L, NOL3, NOP2, NOP56, NPB, NR1I2, NR2F2, NR5A1, NRAS, NRF1, NT5DC1, NTN4, NUP133, NUP62, NUP93, NUP98, NXPH4, OBI1, OCIAD2, OLR1, OPA3, OR10A6, OR2L13, OR2T35, OR4A16, OR4C13, OR51A2, OR56A1, OR5M1, OR6C76, OSR1, OTOF, OTUD7A, P4HB, PAX3, PAX7, PCBP4, PCDH11X, PCDHB6, PCDHGB1, PCYT1B, PDCD4, PDK4, PDPN, PDZD11, PDZD4, PEDS1, PEMT, PERP, PEX5L, PGAM1, PGAM4, PGGHG, PGM1, PGP, PHAF1, PHC3, PHF5A, PHLDB3, PIH1D1, PIK3R1, PIWIL4, PJA1, PKDCC, PKM, PKN1, PKP1, PKP4, PLA2G2C, PLAC9, PLAUR, PLCH2, PLCL1, PLIN3, PLIN4, PLK4, PLPP5, PLPPR5, PML, PNPLA1, POFUT2, POLR1D, POLR3G, POM121L12, POTEF, POU3F2, PPARGC1A, PPBP, PPFIBP1, PPIA, PPM1G, PPM1N, PPP1R14B, PPP3CA, PPP4R2, PRDM15, PRDX1, PRELID1, PRKACB, PRKX, PROSER2, PRR23C, PRRC2C, PRSS50, PRSS8, PRXL2A, PRXL2C, PSMA4, PSMA6, PSMB2, PSMB3, PSMB7, PTCHD3, PTF1A, PTGR1, PTGS1, PTH2R, PTK7, PTPN7, PTTG1, PUM2, PYCR1, RAB38, RABL2A, RAI14, RAMP2, RANBP3L, RASL11A, RASSF7, RBPMS, RCC2, RCOR3, RDH11, RDH8, RELN, REPS2, RGMA, RGS11, RGS19, RIGI, RIN1, RNASEL, RNF181, RNF208, RNF216, RPL35, RPL39, RPL7, RPLP1, RPN1, RPN2, RPS3A, RPS6KA1, RPS8, RSPH4A, RTN4RL1, RUFY2, RUNX2, RUNX3, S100A11, S100A16, S100A3, S100A7, S100A8, SACK1C, SBSN, SCG3, SCN5A, SDC1, SDC2, SDK2, SDR16C5, SEC23B, SEC61B, SELENOS, SELPLG, SERHL2, SERPINB13, SERPINB2, SERPINB3, SERPINB6, SETMAR, SFN, SHMT1, SHOX, SIAE, SKIC2, SLC13A3, SLC16A4, SLC1A5, SLC22A12, SLC25A16, SLC26A1, SLC2A10, SLC34A3, SLC45A2, SLC46A2, SLC46A3, SLC7A5, SLC9A9, SLCO3A1, SLCO5A1, SLX4IP, SMARCA2, SMARCD3, SMC3, SMIM11, SMS, SNCAIP, SNX20, SNX5, SORBS1, SORD, SOX9, SP100, SP110, SP9, SPAG1, SPAST, SPATA25, SPATA31A1, SPATS2, SPCS2, SPCS3, SPEG, SPP1, SPRR1B, SPTBN1, SRRM5, SS18, ST7, ST8SIA3, ST8SIA5, STARD10, STARD5, STAT1, STAT5B, STATH, STMN4, STPG2, STXBP5L, SUMO2, SUPV3L1, SVIL, SYNPO2, SYPL1, SYT2, TAB2, TACSTD2, TAF9B, TAP1, TBC1D10A, TBC1D19, TBC1D22A, TBCC, TBCCD1, TBX21, TCAF1, TCEAL7, TCP11L2, TDG, TEKT4, TEKT5, TENT4A, TET1, TET3, TFAP2A, TFAP2C, TFE3, TFF3, THAP1, THSD7A, TIFA, TMA7, TMCO1, TMED3, TMEM131L, TMEM154, TMEM163, TMEM253, TMEM35B, TMEM38B, TMEM80, TMEM81, TMIGD2, TMOD2, TMPPE, TMPRSS11D, TNRC6B, TOE1, TOMM20L, TOPBP1, TOR4A, TP53AIP1, TPD52L3, TPM3, TPX2, TRAF1, TRAF2, TRAFD1, TRIL, TRIM41, TRIM59, TRMT44, TROAP, TRPC4, TSEN2, TSLIG1, TTC9C, TUB, TUBA1C, TXN, TXNDC11, UBA6, UBASH3A, UBE2E2, UBE2J2, UBE2N, UBE2S, UBE2W, UGT8, UHMK1, UHRF1, UPP1, UQCR10, USH1C, USP2, USP28, USP34, USP44, UTP15, VGLL1, VIP, VPS11, VSTM1, WDR1, WDR38, WIF1, XTBD1, ZBTB18, ZBTB20, ZDHHC17, ZFHX4, ZMYND12, ZNF253, ZNF415, ZNF436, ZNF473, ZNF611, ZNF750, ZNF77, ZNF789, ZNF830, ZNF853, ZNF91
